Paper: PMC11412891
Gene lists read by software from the paper's tables and supplementary files (Rummagene). Names were converted to human gene symbols, whatever the organism studied; row order is not kept.

Column: Table3.xlsx-TR1-gene_a
Genes (52): GATAD2B, TLE3, RPL6, PSMA1, CHD4, SNRNP40, HSP90AA1, CRYBG3, FOCAD, RBM22, RPL27, MTA2, TPR, SART1, SSB, NPM1, MTA1, EFTUD2, THOC2, IK, PRKACB, TLE4, RPL24, PRPF8, PAXBP1, RPS7, HSPA5, ARHGEF7, BCLAF1, NUCLEOLIN, PRPF6, GATAD2A, SNRPD1, DDX23, CD2BP2, CHD3, PSMA2, HSPA1B, HABP4, RPL18, EEF2, TACC3, EIF3B, SNRNP200, DHX38, RPS3A, HDAC1, PRPF19, RPL3, ERH, PSMA7, RELCH

Column: Table3.xlsx-TR1-gene_b
Genes (57): SNRNP200, DDX23, CHD3, SSB, HSPA8, HSPA5, RPL6, EEF2, PAXBP1, THOC2, RPL24, HABP4, HSPA1B, ERH, FOCAD, ARHGEF7, RPL27, SNRNP40, TACC3, HDAC1, CD2BP2, MTA1, PRKACB, RPS7, PSMA1, SNRPD2, PRPF6, CRYBG3, TLE4, BCLAF1, THRAP3, EIF3B, RPS3A, IK, EFTUD2, HSP90AB1, RPL18, NPM1, RBM22, PSMA7, PRPF19, TPR, RPL3, HSP90AA1, GATAD2A, PSMA4, SART1, PRPF8, TLE3, DHX38, RELCH, PSMA2, NUCLEOLIN, MTA2, GATAD2B, CHD4, TFIP11

Column: Table3.xlsx-TR2-gene_a
Genes (50): ATP5F1A, TLE3, BCLAF1, TPR, HDAC1, AAR2, CRYBG3, FLNA, SNRNP40, THOC2, PSMA7, ACAD11, MTA2, RPS13, PSMA2, AVEN, PRPF6, PRKACA, FOCAD, RPS3A, IK, EFTUD2, PAXBP1, EEF2, SBF1, GATAD2B, DHX38, TACC3, CHD3, SART1, HSPA8, PRPF19, CHD4, HSP90AA1, CD2BP2, RPL27, DDX23, TFIP11, HDAC2, RELCH, SNRNP200, RBM22, PSMA4, RPL6, NUCLEOLIN, RPL3, PRPF8, ARHGEF7, EIF3H, GNE

Column: Table3.xlsx-TR2-gene_b
Genes (51): PRPF19, GNE, RPS3A, SNRNP200, ARHGEF7, BCLAF1, DDX23, PRKACA, RPL27, THOC2, EEF2, TPR, PSMA7, SART1, SBF1, AVEN, PRPF6, ATP5F1A, RPS13, CHD4, EFTUD2, NUCLEOLIN, FOCAD, FLNA, EIF3H, DHX38, PAXBP1, RPL3, HSP90AA1, CHD3, IK, TFIP11, SNRNP40, ACAD11, HDAC1, CRYBG3, PSMA2, GATAD2B, TLE3, RELCH, RPL6, HDAC2, MTA2, RBM22, TACC3, RBBP7, PSMA4, ERH, PRPF8, CD2BP2, HSPA8

Column: Table3.xlsx-BR1-gene_a
Genes (106): PAXBP1, CHD4, KLC1, DYNC1H1, PPP1CB, RPS7, RPL10, IK, RPLP2, HSP90AA1, TLE3, C9orf78, RPL18A, PRPF6, PRKAR1A, PRPF40A, NKTR, RCN1, RPL23, RPL35, SART1, RPS15A, RPL36, KIF5B, SNRNP200, ACAD11, HDAC2, NUCLEOLIN, BRIX1, PSMA4, RPL6, NPM1, PSMA7, RPL17, RPL18, CHD3, RPL7A, ZRANB2, BCAS2, RPL14, HDAC1, ZC3H18, RPS9, BCLAF1, RSRC1, PRPF8, CRYBG3, TRIM21, HSPA5, HSPA1B, RPL3, SRP9, SMU1, MBD3, RPL21, RPLP0, TACC3, USP39, DSP, RBBP4, ARHGEF7, RPL19, NCBP1, PELO, DHX38, GSK3B, EAPP, PRPF19, TFIP11, GIT1, EFTUD2, RPL11, DDX23, RPL9, THOC2, RPL28, COLGALT1, RPS3A, RBBP7, RBM22, CD2BP2, MTA2, PSMA2, RPL13A, SNRNP40, HABP4, CTTN, TCOF1, RPL4, RPL13, RRP1B, RPL24, RPS6, CDC5L, TOE1, RPL5, TPR, DDX39B, RPL12, RPL8, LUC7L3, SNW1, RPL27, GATAD2B, MTA1, HSPA8

Column: Table3.xlsx-BR1-gene_b
Genes (104): CRYBG3, PSMA7, RPL36, RPL4, RPS9, ERH, RBBP4, RPL5, MBD3, RPL8, DDX39B, RPL19, TCOF1, RPS3A, PSMA4, RPL28, EFTUD2, CD2BP2, PRPF40A, HABP4, NUCLEOLIN, DDX23, CDC5L, COLGALT1, SRP9, ACAD11, HDAC2, DYNC1H1, RSRC1, RPL7A, PRPF6, SNRNP200, RPL18A, GATAD2B, IK, RPL13, USP39, RPL12, KLC1, CTTN, RPL13A, RPS7, RPS15A, PRPF19, THOC2, RPLP2, KIF5B, SART1, TACC3, DSP, CHD3, CHD4, RPL9, TFIP11, C9orf78, MTA1, ZRANB2, TPR, RPL35, BCLAF1, HSPA5, RPL21, RPL14, RPL6, ZC3H18, RPL10, GATAD2A, PRKAR1A, PSMA6, HDAC1, GSK3B, TOE1, RBM22, NKTR, RPL17, TSSC4, RPL23, SMU1, RPL24, RCN1, RPL3, NPM1, RBBP7, PPP1CC, HSPA8, LUC7L3, PRPF8, RPL11, PAXBP1, RPS6, TRIM21, RPL18, HSP90AB1, SNW1, GIT1, NCBP1, PELO, DHX38, MTA2, TLE3, SNRNP40, RPL27, RRP1B, RPLP0

Column: Table3.xlsx-BR2-gene_a
Genes (97): RPS6, HSPA5, RPL13, TLE3, PSMA5, CHD3, PSMA7, GATAD2A, PELO, TACC3, IK, BCLAF1, EXOSC2, RPL14, HSP90AA1, RPS15A, RPL7A, SMU1, RPL8, PNN, RPL10A, RPL18, ACAD11, SNW1, DHX38, HABP4, FOCAD, TPR, ZRANB2, RPS3, NPM1, HDAC2, RPL10, RPS25, RPL28, PRPF6, CRYBG3, PAXBP1, TRIM21, PPP1CC, AVEN, RPLP2, C9orf78, TOE1, RPL27A, PSMA2, LYAR, RPL4, CCT6A, BZW1, RPL18A, AP3B1, PRPF19, RPL21, RPL24, RPL36, PRPF8, NUCLEOLIN, HDAC1, SART1, COPG1, PPP1CB, RPL6, BRIX1, KIF5B, RPL27, EFTUD2, ZNHIT2, RBM22, AQR, CD2BP2, RPL9, RBBP7, MTA1, HSPA8, GATAD2B, RPL19, CHD4, NKTR, HSPA1B, RPS3A, HNRNPM, USP39, SNRNP40, TOP2A, DDX21, RPL11, NCBP1, RSRC1, TCOF1, PSMA4, RPL23, CDC5L, RPS7, DDX23, SNRNP200, MTA2

Column: Table3.xlsx-BR2-gene_b
Genes (97): NUCLEOLIN, HSP90AB1, CRYBG3, ZNHIT2, TLE3, DHX38, PRPF19, RPL36, RSRC1, CCT6A, GATAD2A, TCOF1, RPL15, AP3B1, RPL18, HNRNPM, RPL11, RPL4, C9orf78, GATAD2B, RPL24, KIF5B, RPL10, PAXBP1, RPL19, HSPA5, DDX23, SART1, RPS7, CDC5L, TXNL4A, CD2BP2, EFTUD2, PRPF8, MTA2, ACAD11, TRIM21, RBM22, RPS3, PRPF6, RPL7A, RBBP4, RPL32, RPL27A, HDAC2, TOP2A, CHD3, NPM1, DDX21, PSMA7, PELO, MTA1, PSMB8, FOCAD, CHD4, SNRPD2, TACC3, RPL13, RPL9, PPP1CC, TOE1, HSPA8, HABP4, SMU1, RPL27, RPL18A, RPL28, RPS3A, RPL8, SNRNP200, RPL10A, IK, RPS5, SNRNP40, AVEN, LYAR, RPS15A, RBBP7, USP39, SNW1, RPL23, TSSC4, HDAC1, TPR, BCLAF1, RPL6, PSMA4, RPL14, RPL21, ERH, RPS6, ZRANB2, PNN, RPLP2, HSPA1B, NKTR, NCBP1
